Gene lists read by software from the paper's tables and supplementary files (Rummagene). Names were converted to human gene symbols, whatever the organism studied; row order is not kept.

Genes (104): ABRAXAS1, ALKBH1, ALKBH5, ALKBH7, ALKBH8, APLF, APTX, ATM, ATR, BABAM1, BABAM2, BARD1, BLM, BRCA1, BRCA2, BRCC3, BRIP1, CDC6, CDK1, CHEK1, CHEK2, CRY1, DCLRE1A, DCLRE1B, DDB1, DDX1, ECT2, ERCC1, ERCC2, ERCC3, ERCC4, ERCC5, ERCC6, ERCC8, FANCM, GEN1, GTF2H2, HELQ, HERC2, HUS1, MACROH2A1, MAPK14, MCPH1, MDC1, MGMT, MLH1, MLH3, MPG, MRE11, MSH3, MSH4, MSH6, MUS81, NHEJ1, NTHL1, PARP1, PCNA, PIAS1, PMS1, PMS2, PNKP, POLB, POLG, POLI, PRIM2, PRKDC, RAD1, RAD17, RAD18, RAD23B, RAD50, RAD51, RAD51C, RAD51D, RAD52, RAD54B, RAD9A, RECQL4, RFC1, RFC2, RFC3, RFC4, RFC5, RMI1, RMI2, RNF168, RNF8, RPA1, SHPRH, SLX4, SMARCAL1, SSRP1, TAOK1, TOPBP1, TP53BP1, UBE2I, XPA, XPC, XRCC1, XRCC2, XRCC3, XRCC4, XRCC5, XRCC6
Column: aging-10-101578-s006.docx-0-Gene_symbol
Caption: DNA repair-related pathways, and 3 BER genes increases significantly with age in male reproductives (**Table S5**)

Genes (118): ABRAXAS1, ALKBH1, ALKBH4, ALKBH5, ALKBH6, ALKBH7, ALKBH8, APLF, APTX, ATM, ATR, BABAM1, BABAM2, BARD1, BLM, BRCA1, BRCA2, BRCC3, BRIP1, CDC6, CDK1, CDK2, CHEK1, CHEK2, CRY1, DCLRE1A, DCLRE1B, DCLRE1C, DDB1, DDX1, ECT2, EME1, ERCC1, ERCC2, ERCC3, ERCC4, ERCC5, ERCC6, ERCC8, FANCM, GEN1, GTF2H2, HELQ, HERC2, HUS1, LIG4, MACROH2A1, MAPK14, MAPKAPK2, MCPH1, MDC1, MGMT, MLH1, MLH3, MPG, MRE11, MSH3, MSH4, MSH6, MUS81, NHEJ1, NTHL1, PARP1, PCNA, PIAS1, PMS1, PMS2, PNKP, POLB, POLG, POLH, POLI, PRIM2, PRKDC, RAD1, RAD17, RAD18, RAD23B, RAD50, RAD51, RAD51C, RAD51D, RAD52, RAD54B, RAD9A, RECQL4, REV1, RFC1, RFC2, RFC3, RFC4, RFC5, RMI1, RMI2, RNF168, RNF8, RPA1, RRP1, RTEL1, SHPRH, SLX4, SMARCAL1, SSBP1, SSRP1, TAOK1, TOPBP1, TP53, TP53BP1, UBE2I, UBE2N, XPA, XPC, XRCC1, XRCC2, XRCC3, XRCC4, XRCC5, XRCC6
Column: aging-10-101578-s004.docx-0-Gene_symbol; aging-10-101578-s005.docx-0-Unnamed_0
Caption: the expression of 97 genes differs among castes (FDR < 0.05; Fig. 2 and **Table S3**)

Paper: PMC6224230
